Gene lists read by software from the paper's tables and supplementary files (Rummagene). Names were converted to human gene symbols, whatever the organism studied; row order is not kept.

Genes (15): GAPDH, SOST, RPS18, RUNX2, MYOD1, HPRT1, MYOG, ACTB, MYH2, MYH1, BGLAP, MYH8, MYH3, RPLP0, B2M
Column: 13395_2025_373_MOESM1_ESM.pdf-0-Gene

Paper: PMC11853584
